Paper: PMC10136927
Gene lists read by software from the paper's tables and supplementary files (Rummagene). Names were converted to human gene symbols, whatever the organism studied; row order is not kept.

Column: cells-12-01110.nxml--Target
Caption: targeting strategies as well as recent updates, with meaningful clinical trials involving each strategy (**Table 1**)  Wnt signaling targeting agents in clinical trials for cancer treatmentRSPOWNT5A mimicPORCNFZD8FZD1FZD1/2/5/7/8FZD10LGR5DKK1DVLCK1TNK1/2β-cateninβ-catenin/CBPCLKv-ATPaseinhibitor
Genes (9): CLK1, DKK1, DVL1, FZD1, FZD10, FZD8, LGR5, PORCN, RSPO1
